Source: Rummagene, which extracts columns of genes from supplementary tables. Genes are given as human symbols even where the study used another organism, and not in the table's order.

Genes (8): ACAA2, ACOX1, ACTB, DIO1, DIO3, EEF1A1, FABP5, THRA
Column: 41598_2019_56200_MOESM3_ESM.xlsx-Table_S4-Unnamed_0
Caption: were not affected by treatment. The data is provided in the online Supplementary Table **S3**  Supplementary Information 3

Paper: PMC6930258
